Paper: PMC7487207
Source: Rummagene, which extracts columns of genes from supplementary tables. Genes are given as human symbols even where the study used another organism, and not in the table's order.

Column: v1.xml-Table_1-Unnamed_1
Genes (15): B3GAT1 CD14 CD19 CD27 CD38 CD4 CD8A CEACAM8 FCGR3B IL3RA IL7R ITGB3 KLRB1 NCAM1 PTPRC
